Paper: PMC9726900
Gene lists read by software from the paper's tables and supplementary files (Rummagene). Names were converted to human gene symbols, whatever the organism studied; row order is not kept.

Column: 41467_2022_35002_MOESM4_ESM.xlsx-Final_list-alpha_protein; 41467_2022_35002_MOESM4_ESM.xlsx-Final_list-beta_protein
Caption: To further test this hypothesis, we examined the interactions between C**1**  Supplementary dataset 1
Genes (5): MTA1, HDAC1, RBBP4, MBD3, CHD4
